Paper: PMC3093354
Source: Rummagene, which extracts columns of genes from supplementary tables. Genes are given as human symbols even where the study used another organism, and not in the table's order.

Column: pgen.1002074.s005.xls-genes_bound_in_worm_and_human-Unnamed_3
Caption: the MA2C criteria described in Materials and Methods, we identified 1992 LIN-54 binding peaks (**Table S1**)  LIN-54 ChIP peak locations, bound genes, GO terms of bound genes, and genes commonly bound between C. elegans and D. melanogaster or human. (Tab 1) Genomic locations of LIN-54 ChIP peaks and overlapping or nearby genes. LIN-54 ChIP peaks from two biological replicas were analyzed and merged using the MA2C program. Peak modes that are intragenic, 5′ to gene, or 3′ to gene are indicated. (Tab 2) LIN-54 bound genes defined in this study. (Tab 3) Gene Ontology terms enriched in genes containing LIN-54 ChIP peaks within 1 kb from TSS (p-value<0.01) (Tab 4) Genes with worm-fly orthologs defined by HomoloGene that are commonly bound by LIN-54 in C. elegans and D. melanogaster [21]. (Tab 5) Genes with worm-human orthologs defined by HomoloGenes that are commonly bound by LIN-54 in C. elegans and human [5]. FDR = False Discovery Rate. For details see Materials and Methods.(XLS)  Click here for additional data file
Genes (62): IDH1 POLQ STOML2 PMPCB EIF4A1 VPS28 PSMA1 RAD51 MDH1 GINS1 SLC25A27 TXNDC9 NUP205 SRBD1 TMED10 PHB2 RAN ATP5F1B SLC6A14 MICU3 NDUFS2 RRM2 PIGM NFX1 IPO5 SACM1L ECSIT FEN1 RBM15 PRPF8 NUP85 DENND5A PIF1 CSNK2A1 STAG2 AURKA SET SMNDC1 RAD54L GRWD1 MRPS16 PSMD12 PRKCSH VPS50 SLC39A1 PLK1 EIF5B MCM2 POLR2A BRIP1 RPS21 MRE11 YEATS4 POLR3A FOXRED1 AP2M1 NUDC SNX13 PSMD7 CCNB3 EXOSC2 CDC6
